Paper: PMC3937387
Source: Rummagene, which extracts columns of genes from supplementary tables. Genes are given as human symbols even where the study used another organism, and not in the table's order.

Column: pone.0090181.pdf-1-Unnamed_12
Genes (48): BLVRB, CAP1, CES1, VASP, ANXA11, LGALS7, CLIC1, ERO1A, SERPINB3, MPO, PLIN3, EPPK1, AKR1C2, ISOC2, PLS3, USP14, PRKRA, G6PD, HNRNPDL, FBP1, GNAI2, SF3A3, PPA1, LAP3, FSCN1, PGM1, FUS, NUCLEOLIN, TYMP, TALDO1, ATIC, CCT6A, ARPC4, IDH1, PFN1, CNDP2, CPSF6, KHDRBS1, PDXK, SFPQ, CTSC, TAPBP, TFRC, RAP1B, FTL, CYCS, STAT1, NAP1L1

Column: pone.0090181.pdf-2-Unnamed_7
Genes (47): FABP5, EEF1G, LDHB, G3BP2, ALDH3A1, EIF2S1, EIF5A, GAPDH, H1-5, PGD, CAND1, GCN1, S100A11, TAGLN2, MAPRE1, TLN1, EIF3F, EIF3I, ARHGDIA, CDC37, RPL14, COL12A1, ATP6V1A, YWHAZ, TPT1, EEF2, CMPK1, XRCC5, HNRNPA1, ARHGAP1, PGAM1, MB, TNC, HMGA1, TRAP1, TPI1, PSMD13, ACAA1, KPNB1, ACTR2, METAP1, ENO1, S100A16, EIF4A1, TKT, VCL, CCT7

Column: pone.0090181.pdf-3-Unnamed_10
Genes (49): ALB, PSMD11, FN1, ARL1, CTSB, IMPDH2, FLOT1, PDIA4, ARHGDIB, NDUFA8, WARS1, PABPC1, EIF3H, PSMD2, PKM, RPS15A, PGK1, ATP5F1B, NDRG1, CAPN2, PRTN3, EEF1D, CA2, PTBP1, PPP2R1A, LCP1, RRBP1, GSTP1, LTA4H, SND1, WDR1, RPL6, CORO1C, HSP90B1, MYL6, HBA1, CFL1, DHX9, ECH1, HSPG2, CAPNS1, TXNDC5, EPS8L1, HNRNPD, HSPD1, C1QBP, HADHA, RAB2A, PLEC

Column: pone.0090181.pdf-4-Unnamed_9
Genes (48): ITIH2, PCYOX1, ALDH2, RPL10, IARS2, H1-2, DDOST, CFH, SDHA, KRT19, IMMT, CORO1A, PYGB, A2M, UQCRC2, MARCKS, GSN, LAMC1, SPTBN1, C3, F13A1, RPS9, JUP, CANX, HSDL2, LGALS3, LTF, ATP5PB, LMNB1, GGT5, SPTAN1, AGR2, BGN, ACADVL, ECHS1, HNRNPL, APOA2, ORM1, DLD, CALM1, PRDX3, FAU, GOT2, C1QC, CSTB, OGDH, TGFBI, RO60

Column: pone.0090181.pdf-5-Unnamed_7
Genes (48): A1BG, NAXE, RAN, UQCRC1, CRYAB, LGALS3BP, ERP44, PRELP, PDHB, COL14A1, CP, PHB1, RPL23A, ATP5F1D, ABHD14B, LMAN2, ACTG1, RPL19, ERP29, CTNND1, SSR4, PHB2, EPHX1, RPS11, ACAT1, VDAC1, TMED10, OAT, TRIM29, CKMT1A, SOD3, SLC4A1, CKM, SERPINA1, LMNA, NDRG2, MACROH2A1, RACK1, RPN2, HP, PA2G4, COL15A1, U2AF1, NDUFS2, FKBP4, GPD2, EIF3A, DYNLL1

Column: pone.0090181.pdf-6-Unnamed_11
Genes (37): EVPL, MYL11, LYZ, MYH11, LUM, TNNT3, PSMB1, RPN1, LMAN1, PYCR1, ATP5PO, DCN, MYH7, SUN2, FGB, NDUFA12, MTPN, ORM2, OGN, NDUFA10, AK3, BPIFB1, LRP1, RPL9, TPM1, MYL2, NDUFA9, LMNB2, ASPN, RPS15, UQCRB, ESYT1, FGG, GLUD1, MT-CO2, VDAC2, CYB5R3
